Gene lists read by software from the paper's tables and supplementary files (Rummagene). Names were converted to human gene symbols, whatever the organism studied; row order is not kept.

Genes (765): ABCA10, ABCA12, ABCB10, ABCC4, ABI2, ABITRAM, ABTB3, ACAD8, ACCS, ACE2, ACOT11, ACOXL, ACP3, ACSL5, ACSS3, ACTBL2, ACTRT3, ADAM19, ADAMTS12, ADGRE2, ADGRG2, ADHFE1, ADRA2C, AGR2, AJM1, AK4, AKAP6, ALOXE3, ANGPTL4, ANKDD1A, ANKRD1, ANKRD35, ANKRD36C, ANXA10, AOX1, AP3B2, APOL3, AQP3, ARHGAP19, ARHGAP23, ARHGEF38, ARL4A, ARL6, ARMH1, ARNT2, ARPC5L, ARPP19, ARSI, ASCL5, ASNS, ASPDH, ATAD3C, ATF1, ATF3, ATG9B, ATOSA, ATOSB, ATP10D, ATP11C, ATP1A3, ATP2C2, ATP6V0D2, ATP6V1B1, ATP6V1G1, AVEN, B3GNT5, B4GALNT3, B4GALT6, BCAS1, BCLAF1, BEX2, BFSP1, BLNK, BMP2, BRSK1, BSN, BTG2, BTN3A3, C11orf71, C1GALT1, C1QL3, C1QTNF3, C2orf72, C3, C7orf25, CA9, CACNA2D1, CALCR, CAMK2D, CAMK2N2, CAPNS1, CAPS, CASP14, CASP7, CASQ2, CCDC117, CCDC159, CCL20, CCN5, CCT6B, CDC37L1, CDC42EP5, CDCA4, CDH16, CDH26, CDH5, CDK14, CDKN1A, CDYL2, CEACAM1, CEACAM5, CEACAM6, CELSR3, CENPQ, CEP120, CEP15, CES3, CFAP43, CFAP54, CFAP69, CFAP92, CGNL1, CHAC1, CHD5, CHML, CHPF, CHRAC1, CIAO2B, CISH, CLASP2, CLDND1, CLIC3, CLOCK, CLTRN, CLU, CNNM1, CNPY4, COL13A1, COL28A1, COL5A2, COL8A1, COL9A3, COQ3, COQ7, COXFA4L3, CP, CPA4, CPE, CPEB1, CPEB2, CPLX1, CPM, CREB3L1, CREB5, CREG2, CRIP3, CRK, CROT, CRPPA, CRY2, CRYBG2, CSF1R, CTF1, CTSE, CUTA, CXCL1, CXCL17, CXCL2, CXCL8, CYP39A1, CYP4F12, CYP4F3, CYP4F8, DAB2, DCLK1, DDIT3, DDT, DEGS1, DEPTOR, DHRS12, DHRS2, DIRAS2, DISP2, DLD, DNAAF10, DNAAF9, DNAH1, DNAH11, DNAH17, DNAJB9, DNAL1, DNER, DOCK10, DOCK3, DOCK8, DPCD, DR1, DRAM1, DRC3, DSE, DUSP1, DUSP10, DZIP1L, EBPL, EEPD1, EFNA3, EFS, EGR1, ELK3, ELL2, ENPP5, ENTPD3, ENTPD8, ENTREP1, EPM2A, ERO1A, ERP27, ERRFI1, ESX1, F3, FAM167A, FAM171B, FAM91A1, FANCB, FAS, FBXO17, FBXO36, FGF18, FGFBP1, FILIP1L, FLRT1, FMO5, FN1, FRMD5, FSD1L, FUCA2, FYN, GABRR2, GALC, GALNT3, GARIN5A, GAS2, GBP1, GCLM, GCNA, GDA, GDF15, GEM, GGH, GGT7, GINS4, GJA5, GJB5, GLP2R, GLRX, GNB3, GOLGA7B, GOLM2, GOLPH3L, GOLT1B, GON7, GPC4, GPNMB, GPR176, GPR180, GREB1, GSDMC, H1-2, H2AC25, H2AC6, HACE1, HARBI1, HAT1, HCAR3, HCN2, HEG1, HES7, HEYL, HHIPL2, HMGA2, HMGB1, HMGCS1, HPDL, HPGD, HRAS, HRNR, HS6ST2, HSD17B14, HSPB8, ICAM1, ICAM5, ICOSLG, ID4, IDI1, IFI16, IFI27, IFI27L2, IFI44, IFI44L, IFI6, IFIH1, IFIT1, IFIT2, IFIT3, IFITM3, IFT56, IGFBP3, IGFBP5, IGSF22, IL17RD, IL1RN, IL6R, INHA, INHBA, INPP5J, IPO11, IPO8, IQGAP2, IRF9, IRX6, ISG15, ITGA11, JUND, KALRN, KATNA1, KCNJ12, KCNK15, KCNK2, KCNK6, KCNQ2, KDM8, KIAA0513, KIF11, KLF12, KLF6, KLHDC9, KLHL15, KLHL30, KLHL35, KMO, KRT16, KRT17, KRT4, KRT6B, KRT81, KRT86, L3MBTL2, LAMP3, LCAT, LCN2, LDHA, LIMK2, LOX, LOXL2, LPCAT1, LRRC34, LRRC58, LRRIQ3, LTBP1, LTBP2, LURAP1L, LY9, LYSMD2, LZTFL1, MACROD2, MAD2L1, MAJIN, MAP2, MAP2K6, MAPK11, MAPK4, MAPK8IP1, MAPK8IP2, MAPRE2, MBNL1, MDM2, MDP1, ME3, MECOM, MED22, MERTK, MFAP3, MFNG, MGAT5B, MGP, MID2, MILR1, MINDY2, MKRN2OS, MMP19, MMP24, MORN3, MPP4, MRPL58, MSANTD3, MSRB3, MT1X, MT2A, MTHFR, MUC20, MUC3A, MX1, MX2, MYL9, MYLK, MYO1F, MYO7A, MYOZ1, MYPN, MYZAP, NAALADL2, NABP1, NARS2, NAT2, NBDY, NCMAP, NCR3LG1, NDRG1, NDUFA6, NECTIN4, NEFH, NEK10, NEK4, NEK6, NETO2, NEURL1B, NFKBIA, NFKBID, NGF, NIBAN1, NIPAL3, NLGN2, NLRP1, NOS3, NPAS1, NPHP1, NPR1, NPTXR, NRAS, NTN4, NUDT6, NUPR1, NUS1, NXT2, NYAP2, OAS1, OAS2, OASL, OBI1, OLFML2A, OLFML3, ORAI3, OSGIN1, OSR1, OSTM1, OVGP1, P2RY6, P4HA1, PABIR2, PADI2, PAFAH1B2, PAPSS2, PAQR8, PARK7, PARM1, PAX9, PCDHAC1, PCDHGA10, PCLO, PCMTD1, PCSK5, PCYT2, PDCD1LG2, PDCD5, PDZK1IP1, PFDN6, PGBD4, PGLYRP4, PHF1, PHF11, PI3, PID1, PIGBOS1, PIK3AP1, PIK3C2G, PIP, PIP4P2, PITX1, PKIB, PKN2, PLA2G2F, PLA2G4C, PLA2G4F, PLA2R1, PLB1, PLEKHB1, PLEKHH1, PLXNA4, PM20D2, PNPLA1, PNPLA3, PODXL2, POLQ, POLR1F, POLR2J3, POLR3G, PPFIA3, PPFIA4, PPM1K, PPP2R5B, PPP6C, PREX1, PRICKLE1, PRMT3, PROS1, PRR15L, PRXL2B, PSCA, PSG5, PSG8, PTPRN2, PUS7, RAB17, RAB30, RAB3B, RAB8B, RAD18, RAET1L, RAG1, RAP1GAP, RASEF, RASSF9, RBM28, RCN1, RCN2, RELL2, RETREG1, RHOB, RHOBTB3, RIBC2, RILP, RNASE1, RND1, RNF222, RNF223, RNF225, RNF43, RNF6, RPA3, RPE65, RPS6KL1, RPS7, RRAGD, RRP1B, RTKN, RUNDC3A, RYBP, RYR1, S100A12, S100A7, S100A8, S100A9, S1PR5, SAA1, SAA2, SAA2-SAA4, SACK1E, SAMD9L, SARM1, SBNO1, SCARA3, SCEL, SCG2, SCUBE1, SEC14L4, SEC24D, SEC31B, SEL1L, SEMA3E, SEMA5B, SENP7, SEPSECS, SERPINE2, SGO1, SH3TC1, SHC2, SINHCAF, SIRPB2, SKA1, SLC16A4, SLC1A4, SLC1A6, SLC23A2, SLC25A24, SLC25A30, SLC25A40, SLC26A2, SLC2A3, SLC2A6, SLC30A2, SLC30A3, SLC30A4, SLC31A2, SLC35C1, SLC37A2, SLC39A10, SLC40A1, SLC67A2, SLC7A11, SLC7A8, SLC9A1, SLC9A9, SLCO2A1, SLCO2B1, SLIT2, SLITRK5, SLITRK6, SMDT1, SMIM1, SMIM5, SMPD1, SMPD3, SNCG, SNTB1, SOCS1, SOCS2, SOCS5, SOD2, SOD3, SORBS1, SP4, SPACA6, SPAG1, SPOCK1, SPRED3, SPRR1A, SPRR1B, SPRR3, SPTBN4, SPTLC3, SPTSSB, SQLE, SQSTM1, SRPX2, SRSF4, SSBP2, SSPN, STC1, STK40, STMN3, STON2, STRADB, STX19, STX3, STXBP4, STXBP6, STYK1, SULT2B1, SUMO3, SURF4, SYNE4, SYNPO, SYP, SYTL2, SYTL4, TAF5, TAF9, TAGLN, TBC1D31, TBC1D8B, TCIM, TCTN2, TFF1, TFPI2, TGFBR2, TGM1, TGM2, THBD, THRA, THSD7A, TIGD3, TLCD4-RWDD3, TLCD5, TM4SF19, TMEM150A, TMEM171, TMEM175, TMEM178A, TMEM184A, TMEM198, TMEM236, TMEM40, TMEM45A, TMEM63C, TMEM86A, TMOD2, TMPRSS13, TMT1A, TMX1, TNFAIP3, TNFSF15, TNNC1, TP53I3, TP63, TRAPPC4, TRIM25, TRIM34, TRIM54, TRIML2, TRPV3, TSC22D3, TSEN34, TSLIG1, TTLL11, TTLL7, TTYH1, TXNDC9, UBA7, UBE2E1, UGCG, UGGT1, ULBP2, UMAD1, UNC13A, UPK2, UPK3A, UPK3B, USP49, UST, VARS2, VASH1, VGF, VNN1, VNN2, VSTM2L, VSX1, WIPI1, WNT4, WNT5B, WNT6, WNT7B, WSB2, WSCD1, WWC2, XKR9, XRCC4, ZBED2, ZBTB7C, ZC3H12A, ZC3H6, ZFP41, ZFPM2, ZMYM1, ZNF10, ZNF181, ZNF223, ZNF365, ZNF460, ZNF618, ZNF655, ZNF700, ZNF718, ZNF771, ZSCAN30, ZSWIM3
Column: 12935_2025_4007_MOESM3_ESM.xlsx-shHAT_36_CON-vs-shHAT_36_DOX_DE-GeneName

Paper: PMC12648990
